Paper: PMC8377244
Gene lists read by software from the paper's tables and supplementary files (Rummagene). Names were converted to human gene symbols, whatever the organism studied; row order is not kept.

Column: mmc12.xlsx-RUNX_binding_gene-Table_S2_Transcription_factor-binding_genes
Caption: Supplementary Table S4
Genes (1300): ABCA7 ABCC5 ABCG1 ABHD14B ABL1 ABL2 ABLIM1 ACACA ACAD10 ACADSB ACCS ACOT11 ACOT7 ACP5 ACP6 ACSL1 ACSL5 ACSM3 ACSS1 ACSS2 ACTA2 ACTMAP ACTN1 ACVR1 ACVR2A ADA2 ADAM15 ADAM28 ADAM8 ADAM9 ADAR ADCY7 ADRB2 AFF1 AFF3 AGAP2 AGO2 AGO3 AGPAT2 AGPAT4 AGTPBP1 AHCY AHI1 AHR AIDA AK2 AKAP1 AKT1S1 ALAD ALCAM ALDH16A1 ALDH18A1 ALDH4A1 ALDOA ALDOC ALOX5AP ALS2 AMIGO2 ANK1 ANKRD13C ANKRD16 ANKRD28 ANKRD50 ANKRD6 ANLN ANTXR2 AOAH AOPEP AP1G2 APBB1 APOL1 APOL3 APOL6 ARFIP1 ARHGAP11A ARHGAP12 ARHGAP18 ARHGAP19 ARHGAP21 ARHGAP22 ARHGAP24 ARHGAP25 ARHGAP30 ARHGAP5 ARHGAP9 ARHGEF3 ARHGEF9 ARID3B ARID4B ARID5B ARK2N ARL17A ARL2 ARL5B ARMC5 ARMH1 ARPP19 ARRB1 ARRDC4 ARSA ASAP1 ASCC3 ASF1B ASGR2 ASPH ASPHD2 ATF3 ATG16L2 ATM ATP11B ATP5MK ATP6V0A1 ATP6V0B ATP6V0D1 ATP6V1A ATP6V1C1 ATP8A1 ATP8B2 ATXN1 ATXN7L1 AUNIP AURKA AURKB B3GALNT1 B3GALNT2 B4GALT2 B4GALT4 BACE1 BCAT1 BCL2L1 BCL6 BDH2 BFSP1 BIN1 BIRC3 BLVRA BMAL1 BMAL2 BMF BMP2K BRCA1 BRCA2 BST2 BTBD3 BTBD7 BTG1 BTG2 BTN3A2 BTRC BUB1B BZW1 C18orf54 C19orf38 C1D C1QA C1QBP C1QC C2 C2CD2 C2CD5 C3AR1 C4orf33 CAB39 CALCRL CALML4 CALR CAMK2D CAMKK1 CAMP CAPG CAPN3 CASK CASP3 CASP7 CASP8 CAST CASTOR1 CAT CCDC107 CCDC126 CCDC138 CCDC146 CCDC150 CCDC159 CCDC50 CCL3 CCNB2 CCND2 CCND3 CCR1 CCR5 CCSER2 CD101 CD14 CD1E CD244 CD300A CD300C CD320 CD33 CD36 CD44 CD47 CD48 CD53 CD55 CD58 CD69 CD86 CD96 CDC25A CDC25B CDC25C CDC42EP3 CDC42SE2 CDC45 CDC50A CDH17 CDIP1 CDK18 CDK4 CDK5RAP2 CDKN1A CDKN1B CDKN2D CEACAM1 CEACAM3 CELF2 CENPH CENPM CEP170 CEP70 CEP85L CERKL CERS6 CES4A CFP CHAC2 CHCHD6 CHD1L CHFR CHI3L2 CHMP5 CHST11 CHST12 CIDEB CISH CLASP1 CLCC1 CLCF1 CLCN5 CLDN12 CLDND1 CLEC12A CLEC2D CLEC4A CLEC7A CLIP4 CLK1 CLK4 CLN5 CLNK CMKLR1 CMSS1 CNDP2 CNIH4 COQ10A COQ2 COX11 CPD CPEB2 CPEB4 CPED1 CPM CREBRF CREM CRLS1 CROT CRYZ CST7 CTBP2 CTDSPL CTSZ CTTNBP2NL CXCR3 CYB5A CYBA CYFIP2 CYP1B1 CYREN CYRIB CYTH1 CYTH4 CYTIP D2HGDH DAGLB DAPP1 DCBLD2 DCP2 DDX17 DEF8 DELE1 DENND1B DENND2D DEPDC5 DET1 DHRS11 DHRS9 DHX58 DIAPH3 DICER1 DLG3 DLG4 DLGAP4 DNAJB14 DNAJB9 DNAJC1 DNAJC13 DNAJC18 DNMT1 DNMT3B DOCK4 DOCK8 DOCK9 DOK2 DPEP2 DPYD DPYSL2 DSE DST DTNA DTX3L DTX4 DUSP10 DUSP2 DUSP5 DYSF E2F5 EBP ECE2 ECI2 EDEM3 EEF1A1 EGR1 EIF2AK2 EIF2AK3 EIF4E EIF5B ELAPOR1 ELOVL3 EMILIN2 EML2 EMP1 ENDOD1 ENPP2 ENPP4 ENTPD1 EOMES EP400 EPB41L2 EPDR1 ERI1 ERLIN2 ERP44 ESYT1 ETS1 ETS2 ETV1 ETV6 EVI2B EVL EXO1 EXOC5 EXT1 F3 FAM107B FAM110A FAM13A FAM216A FAM3C FAM89B FANCA FANCI FAR1 FBXL5 FBXO11 FBXO22 FBXO31 FBXO32 FBXO33 FCER1G FCGRT FCHO2 FCRL6 FCRLB FGFBP2 FGFR1 FGR FHIT FHL1 FILIP1L FJX1 FKBP11 FKBP1A FKBP1B FLOT1 FLT3LG FLVCR2 FMN1 FNDC3A FOS FOSB FOXM1 FOXN3 FOXO3 FPR1 FRAS1 FRAT1 FUT7 FXYD1 FYN FYTTD1 FZD2 GADD45G GALK2 GAR1 GAS2L1 GAS7 GATAD1 GBP5 GCA GCLC GDAP2 GEM GFI1 GFI1B GFOD1 GHRL GIMAP8 GINS4 GLCCI1 GLG1 GLUL GM2A GNA12 GNGT2 GNLY GNS GOLIM4 GOLT1B GOPC GPATCH11 GPD1L GPR162 GPR18 GPR180 GPR35 GPR65 GPR68 GPR84 GPX1 GRAMD2B GRN GRSF1 GSE1 GSKIP GUCY1B1 GUK1 GXYLT1 GYG1 GYPC GZMB H2BC5 H3C4 HAL HBS1L HCK HDAC9 HEATR1 HEATR5A HELLS HERC5 HERPUD2 HEXA HFE HILPDA HK3 HLA-DQA1 HLX HMGB1 HMGB2 HNRNPR HNRNPU HOPX HPSE HS3ST3B1 HSD17B4 HSPA13 HSPBAP1 HTATSF1 HYAL3 HYCC1 HYI ID2 IDH1 IDH3A IER5 IER5L IFFO2 IFIT1 IFIT3 IFNGR2 IFT172 IFT38 IFT74 IFTAP IGFBP7 IKZF2 IKZF3 IL10 IL10RA IL10RB IL15 IL15RA IL16 IL18RAP IL1RN IL21R IL23A IL2RB IL2RG IL32 IL33R IL4I1 IL6R IL7R IMMP2L INPP4B INPP5F INSC INSR INTS7 IP6K2 IPCEF1 IRAG1 IRF1 IRF5 IRF7 IRF9 ISG20 ISOC1 ITGA7 ITGAL ITGAX ITGB7 ITM2C ITPR1 ITSN1 JAKMIP2 JDP2 JMJD1C JUP KANK1 KATNAL1 KBTBD4 KBTBD6 KCNE1 KCTD5 KCTD6 KDM4C KHSRP KIF11 KIF21A KIF24 KIF2C KIF9 KIFAP3 KIR2DL4 KLF11 KLF5 KLHL2 KLHL27 KLHL5 KLRD1 KMO KPNB1 KYNU LACC1 LAIR1 LAMP2 LASP1 LAT LAX1 LCK LCLAT1 LDLRAD4 LEF1 LEMD3 LEPROTL1 LGALS1 LGALS12 LGALS9 LGMN LILRA2 LILRB1 LILRB4 LIMA1 LIMK1 LIMK2 LIPA LMBR1 LMBRD1 LMBRD2 LMO2 LNPEP LPAR1 LRP11 LRP8 LRRC1 LSP1 LSR LTA4H LTB4R LUZP1 LXN LYL1 LYSET LYST LZTFL1 MACROH2A1 MAD2L2 MAGED1 MAGED2 MAGT1 MALT1 MAN2C1 MAP3K12 MAP3K8 MAP4 MAP4K1 MAP7 MAPK1 MAPK14 MAPKBP1 MARCKSL1 MAT2B MAZ MBD3 MBP MCCC1 MCFD2 MCL1 MCM2 MCM3 MCM6 MCM7 MCM8 MDN1 MEF2A MEF2C MEF2D MEGF8 MEGF9 MEN1 MEST METTL9 MEX3B MFSD1 MFSD2A MGAT2 MGAT4A MGAT4B MGLL MGST1 MICA MICAL1 MICU1 MIMS2 MINDY1 MIPEP MITF MKLN1 MKNK1 MLLT11 MLLT3 MNS1 MOB3C MOSPD2 MOV10 MPIG6B MRE11 MRPL4 MRTFA MS4A14 MS4A3 MS4A6A MSI2 MSRA MT2A MTF1 MTFR1 MTMR14 MTMR2 MTMR3 MTR MTUS1 MXI1 MYCL MYD88 MYH9 MYL12A MYO1B MYO1C MYO1E MYO5A MZB1 N4BP1 N4BP2 NAA15 NAA38 NADK NANP NAP1L1 NCAM1 NCAPD2 NCF4 NCKAP1L NCKAP5L NCR1 NDUFAF2 NDUFS5 NECAP1 NEDD4 NEDD4L NEIL2 NEK6 NEK7 NF1 NFATC2 NFE2 NFE2L3 NFKBIZ NFYA NGLY1 NHP2 NID1 NISCH NIT1 NKG7 NLRC3 NLRC4 NLRP12 NLRP3 NMB NME7 NOD2 NOP16 NPL NPR3 NPTN NQO1 NR4A1 NR4A2 NREP NRG1 NRGN NSD1 NSD2 NSFL1C NSMAF NT5C NT5DC2 NTRK2 NUB1 NUCB2 NUDT16 NUFIP1 NUP214 NUP93 NUSAP1 NXPE3 OAS1 OAS3 OASL ODC1 ODF2L OFD1 OGT OPA1 OPA3 ORAI2 ORC6 ORMDL3 OSBPL1A OSM OXNAD1 P2RY6 P4HA1 P4HA2 PAICS PALLD PANK1 PARP14 PARP15 PARVB PARVG PATZ1 PAXX PBX1 PCBP2 PCCB PCDH12 PCDH9 PCED1B PCGF5 PCLAF PCSK5 PDCD10 PDCD6 PDCD6IP PDE1B PDE4A PDE4B PDE4D PDE9A PDLIM2 PDP2 PELI1 PELI3 PEMT PEX2 PFKM PHC2 PHF19 PHLPP1 PHOSPHO2 PI16 PIAS3 PICALM PIK3IP1 PIK3R5 PILRA PIM2 PIM3 PITPNB PKIA PKIB PKP4 PLAC8 PLAU PLAUR PLCB1 PLCB2 PLCXD2 PLD1 PLEC PLEKHA1 PLEKHA5 PLGRKT PLSCR1 PLXDC2 PLXNB2 PM20D2 POGLUT2 POLD1 POT1 POU2F2 PPARG PPCDC PPFIBP2 PPIA PPOX PPP1R16B PPP1R3B PPP1R9A PPP2R2B PPP2R5A PRAM1 PRCP PRDM1 PRDM8 PREPL PRF1 PRICKLE1 PRKAA1 PRKAB1 PRKACB PRKAG2 PRKAR1A PRKCB PRKCE PRMT2 PRPSAP2 PRR5L PRRG1 PRRT4 PRSS3 PRXL2A PSAP PSD4 PSMB8 PSMB9 PSTPIP2 PTAFR PTCH1 PTGDR PTGER2 PTGER3 PTGER4 PTGS1 PTK2 PTPN13 PTPN22 PTPN3 PTPN7 PTPRC PTPRE PUS1 PXN RAB2B RAB3GAP1 RAB40C RAB5A RABGAP1L RAD51 RALGAPA2 RAMP1 RAP1GAP2 RAP1GDS1 RAP2A RAP2B RARA RASGRP2 RASSF2 RASSF4 RASSF5 RBFA RBKS RBM19 RBM48 RCAN3 RCC1 RCCD1 RECQL RFC4 RFT1 RFX8 RGL2 RGS1 RGS18 RGS2 RGS3 RGS6 RHBDF2 RHEBL1 RHOB RHOF RIGI RIN1 RIPOR1 RMND5A RNASE1 RNASE4 RNF135 RNF14 RNF145 RNF214 RNF32 RNFT2 RPAP1 RPL37A RPS25 RPUSD4 RRAD RRAS2 RREB1 RTCA RTN4 RUFY2 RUNX2 RUNX3 RUVBL2 S100B S1PR4 SAMD13 SAMD3 SAR1A SASH3 SATB1 SBNO2 SC5D SCAI SCAMP1 SCARB2 SCMH1 SCYL3 SEC14L1 SECISBP2 SEH1L SELENOI SELL SELPLG SEMA4A SEMA7A SENP7 SERINC2 SERPINA1 SERPINB6 SERPINI1 SERTAD1 SETDB2 SF1 SF3A3 SGCE SGK1 SH2D2A SH2D3A SH2D3C SH3BP1 SH3BP2 SH3GLB1 SH3YL1 SIGIRR SIGLEC12 SIRPB1 SIRPB2 SLA SLA2 SLAMF6 SLAMF7 SLAMF8 SLC16A6 SLC1A3 SLC1A5 SLC20A2 SLC25A1 SLC25A10 SLC25A23 SLC26A11 SLC2A13 SLC2A6 SLC30A1 SLC31A1 SLC36A1 SLC37A2 SLC37A4 SLC39A14 SLC39A6 SLC39A8 SLC43A2 SLC43A3 SLC44A1 SLC44A3 SLC49A4 SLC5A6 SLC7A11 SLC7A6 SLC7A8 SLC8A1 SLFN11 SMAD3 SMAD4 SMAD5 SMAD7 SMAP2 SMARCD3 SMC2 SMPD1 SMPD3 SMYD5 SNAPC3 SNRPA SNTB2 SNX10 SNX18 SOCS1 SORT1 SOWAHC SOX12 SOX4 SP110 SP140 SPART SPATA13 SPATS2L SPECC1 SPP1 SPRY1 SPRYD4 SPTY2D1 SQSTM1 SRPK2 SRPX SRSF10 SSH1 SSRP1 ST6GALNAC4 STARD10 STARD13 STARD9 STAT1 STAT2 STAT3 STEAP4 STIM2 SUPV3L1 SUSD1 SVIL SVIP SWAP70 SWSAP1 SYK SYNJ2 SYPL1 SYT11 SYTL2 SYTL3 TAGAP TANK TAP2 TAPBP TARS3 TATDN3 TBC1D1 TBC1D10C TBC1D20 TBC1D31 TBC1D8 TBCEL TBXAS1 TC2N TCF3 TCF4 TCF7L2 TERF2IP TESPA1 TET2 TEX30 TFAM TFDP2 TFRC TGIF1 TGM2 THNSL1 TICRR TIMM21 TIPRL TKT TLR1 TLR4 TM2D3 TMC6 TMC8 TMEM144 TMEM161B TMEM169 TMEM192 TMEM200A TMEM273 TMEM39A TMEM41B TMEM91 TMEM9B TMIGD2 TMT1A TMTC2 TMTC4 TMX4 TNFRSF10B TNFRSF18 TNFSF10 TNFSF8 TNKS2 TOM1 TOP1MT TOP2A TOP2B TOPBP1 TOR2A TPD52L2 TPM4 TPP1 TPST2 TRABD2A TRAF1 TRAF3IP3 TRAF5 TRAPPC6B TRIB1 TRIB2 TRIM14 TRIM28 TRIM32 TRIM35 TRIM38 TRIOBP TRIQK TRMT13 TROAP TSC22D1 TSC22D3 TSEN2 TSNAX TSPAN14 TSPAN17 TSPAN3 TSPAN31 TTC13 TTC17 TTC27 TTC39B TTC39C TTK TUBA1A TUBA4A TUBB3 TWF1 TXNRD1 TXNRD2 UAP1L1 UBALD2 UBE2C UBE2D1 UBE2G1 UBE2K UBE2Q2 UBE2W UBL3 UBXN11 UEVLD UGP2 UPF3B UQCC5 USP12 USP31 USP32 USP35 USP38 USP6NL VANGL1 VAV3 VCF1 VCL VDR VEGFA VNN2 VOPP1 VPS35 VPS35L VPS37C VPS4B VRK1 VSIG4 VTI1A WARS2 WDR4 WDR44 WDR74 WEE1 WIPF1 WSB2 XRN1 YES1 ZBED11 ZBED3 ZBTB16 ZBTB20 ZBTB24 ZBTB43 ZBTB44 ZC3HAV1 ZCCHC24 ZDHHC9 ZEB1 ZEB2 ZFP36 ZFP36L1 ZFP36L2 ZFYVE16 ZFYVE28 ZMAT3 ZNF106 ZNF124 ZNF219 ZNF226 ZNF318 ZNF331 ZNF429 ZNF438 ZNF652 ZNF655 ZNF670 ZNF706 ZNF726 ZNF791 ZNF93 ZNFX1 ZRANB3 ZSCAN30 ZSWIM1

Column: mmc12.xlsx-TBX21_binding_gene-Table_S2_List_of_genes_with_promoters_bound_by_TFs_TBX21_FOSL2_or_EGR2_at_different_stages_of_NK_cell_development
Caption: Supplementary Table S4
Genes (1681): ABCA7 ABCC5 ABCG1 ABHD10 ABI2 ABL1 ABL2 ABLIM1 ACAA2 ACACA ACAD10 ACADSB ACOT11 ACOT7 ACP2 ACP3 ACP5 ACP6 ACSL5 ACSL6 ACSS2 ACTA2 ACTMAP ACTN1 ACTR3 ACVR1 ACVR2A ACVRL1 ADA2 ADAM15 ADAM8 ADAMDEC1 ADAR ADAT2 ADCY7 ADD3 ADK ADORA3 AEN AFF1 AFF3 AGAP2 AGFG1 AGO2 AGO3 AGPAT4 AGTPBP1 AHCY AHI1 AHR AIF1 AIG1 AK2 AKT1S1 AKTIP ALAD ALDH16A1 ALDH18A1 ALDH4A1 ALDOA ALDOC ALOX5 ALOX5AP ALPK1 ALS2 ANGPT1 ANK1 ANKFY1 ANKLE1 ANKRA2 ANKRD13C ANKRD27 ANKRD28 ANKRD35 ANKRD37 ANKRD46 ANKRD6 ANLN ANXA1 ANXA5 AOPEP AP1S2 AP2B1 APBB1 APBB1IP API5 APOBEC3B APOBEC3C APOBEC3H APOL1 APOL2 APOL3 APOL6 APP ARAF ARAP3 ARF6 ARHGAP11A ARHGAP12 ARHGAP19 ARHGAP21 ARHGAP22 ARHGAP24 ARHGAP25 ARHGAP26 ARHGAP27 ARHGAP30 ARHGAP5 ARHGAP9 ARHGEF3 ARHGEF9 ARID3B ARID4B ARID5B ARK2N ARL17A ARL4A ARL6IP5 ARMC5 ARNT ARPC3 ARPC5L ARRB1 ARRDC3 ARRDC4 ARSA ASAH1 ASB7 ASCC1 ASCC3 ASF1B ASGR2 ASPH ASPM ATF3 ATG16L2 ATM ATP5MK ATP6V0A1 ATP6V0B ATP6V0E2 ATP6V1A ATP6V1C1 ATP7B ATP8A1 ATP8B2 ATPAF1 ATXN1 ATXN7L1 B3GALNT1 B3GALNT2 B4GALNT1 BACE1 BCAT1 BCL11B BCR BDH2 BFSP1 BIN1 BIRC3 BIVM BLVRB BLZF1 BMAL2 BMF BOD1 BOLA3 BRCA1 BRCA2 BRI3 BST2 BTBD1 BTBD3 BTBD7 BTG1 BTG2 BTN3A1 BUB1B BZW1 BZW2 C12orf75 C18orf54 C19orf12 C19orf38 C1GALT1 C1QB C1QC C1orf162 C2 C21orf91 C2CD2 C2CD5 C3AR1 C4orf33 C4orf46 C9orf72 CACNB1 CALCRL CALML4 CALR CAMK2D CAMKK1 CAMKK2 CAMP CAPG CAPN3 CAPRIN2 CASP1 CASP7 CASP8 CAST CASTOR1 CBFB CBLB CBX5 CCDC107 CCDC138 CCDC150 CCDC18 CCDC50 CCDC88A CCDC90B CCL3 CCNA2 CCNB2 CCND3 CCR6 CD101 CD14 CD244 CD300A CD300C CD300LB CD300LF CD320 CD36 CD37 CD46 CD47 CD48 CD53 CD59 CD68 CD69 CD74 CD80 CD84 CD86 CD8A CD96 CDC20 CDC25A CDC25C CDC42SE2 CDC45 CDC50A CDC6 CDCA3 CDCA5 CDH17 CDK17 CDK18 CDK4 CDK6 CDKN1A CDKN2A CDKN2B CDKN2D CEACAM1 CEACAM21 CEACAM3 CEBPE CEBPG CELF2 CEMIP2 CENPF CENPH CENPM CEP152 CEP170 CEP85L CERKL CERS5 CERS6 CFP CGRRF1 CHAC2 CHAF1A CHCHD4 CHCHD6 CHD1L CHEK2 CHFR CHI3L2 CHID1 CHKA CHMP1B CHMP5 CHST11 CHST12 CIDEB CISH CITED2 CITED4 CKS1B CLCC1 CLCF1 CLDN12 CLDND1 CLEC10A CLEC12A CLEC4A CLIP4 CLK4 CLN5 CLNK CLPB CLSPN CLSTN1 CMC1 CMKLR1 CMPK1 CMPK2 CMSS1 CNDP2 CNIH4 CNOT1 CNOT9 COLGALT1 COMMD9 COQ10A COQ2 CORO2A COTL1 COX11 COX15 CPD CPED1 CPM CPNE8 CPPED1 CPXM1 CREBRF CREG1 CREM CROT CRYL1 CSE1L CSNK1A1 CTDSP2 CTDSPL CTNNAL1 CUX1 CXCR3 CYB5A CYBA CYBRD1 CYFIP2 CYP1B1 CYREN CYTIP D2HGDH DAGLB DAPP1 DBF4B DCBLD2 DCLRE1B DCP2 DCUN1D3 DDB2 DDHD1 DDHD2 DDIT4 DDX31 DDX3X DDX3Y DEAF1 DEF8 DENND1B DENND2D DEPDC5 DERL1 DET1 DHFR DHRS9 DHX57 DIAPH3 DICER1 DIP2A DLG3 DLG4 DLGAP4 DMXL2 DNAJB14 DNAJB9 DNAJC1 DNAJC12 DNAJC18 DNAJC2 DNASE2 DNMT1 DNMT3A DNMT3B DOCK8 DOCK9 DOK3 DPYD DPYSL2 DR1 DRAM2 DSE DST DSTYK DTL DTNA DTWD1 DTX4 DUSP1 DUSP10 DUSP11 DUSP2 DUSP4 DUSP6 DUT DYNLT5 DYRK2 DYSF E2F5 E2F8 EAF2 EARS2 ECE2 ECHDC2 ECI2 EDEM3 EEF1AKMT3 EGR2 EIF1AY EIF2AK2 EIF2AK3 EIF3B EIF4E EIF5 EIF5A2 ELAPOR1 ELL2 ELOVL3 EML2 ENDOD1 ENPP4 ENSA ENTPD1 EOLA1 EOMES EPB41L2 EPDR1 EPN1 EPSTI1 ERI1 ERLEC1 ERLIN1 ERLIN2 ERP44 ETS1 ETS2 ETV1 ETV5 ETV6 EVI2A EVI2B EVL EXO1 EXOC5 EXT1 EXTL2 FAH FAIM FAM107B FAM110A FAM111A FAM13A FAM199X FAM3C FAM43A FANCA FANCB FANCD2 FANCI FANCM FBXL5 FBXO11 FBXO22 FBXO31 FBXO9 FBXW7 FCGRT FCHO2 FCRL6 FDXR FGFBP2 FGFR1 FGFR1OP2 FGR FHIT FHL1 FILIP1L FIRRM FKBP1B FLOT1 FLT3LG FLVCR1 FMN1 FN1 FNDC3A FOXM1 FOXN3 FOXO3 FSD1L FXYD1 FYN FYTTD1 FZD2 FZD5 GAB1 GADD45G GALE GALK2 GALNT10 GAS2L1 GAS7 GATA3 GATAD1 GCAT GCH1 GCNT1 GDAP1 GEM GEMIN5 GFI1 GFOD1 GHRL GIMAP8 GINS2 GINS4 GIT2 GLCE GLIPR1 GLS GM2A GNA12 GNGT2 GNLY GNPDA2 GNPTAB GOLIM4 GOLM2 GOLT1B GOPC GPATCH11 GPATCH2 GPD1L GPN3 GPR162 GPR18 GPR183 GPR35 GPR68 GPR82 GPR84 GPT2 GPX1 GPX4 GRAMD2B GRN GSDME GSE1 GSPT1 GSTA4 GSTZ1 GUCY1A1 GUCY1B1 GUK1 GYG1 GZMH H2AC25 H2AC6 H2BC21 H2BC5 H3C4 HADHA HAL HAUS8 HCK HDAC9 HEATR5A HEBP1 HELLS HIF1A HILPDA HINT3 HIVEP1 HK2 HLA-A HLA-DMA HLA-DMB HLA-DPA1 HLA-DPB1 HLA-F HLTF HM13 HMGA1 HMGB1 HMGN2 HMGN5 HMOX1 HNMT HNRNPR HNRNPU HOPX HOXA1 HPGD HPSE HSBP1 HSCB HSD17B4 HSDL2 HSPA13 HSPBAP1 HSPD1 HTATIP2 HTATSF1 HYCC1 HYI ICAM4 ID1 ID2 IDH3A IER3 IER5L IFFO2 IFI27 IFI6 IFIT1 IFIT3 IFNGR2 IFRD2 IFT172 IFT38 IFT74 IFT80 IFTAP IGFBP7 IKZF2 IKZF3 IL10 IL10RA IL12RB1 IL12RB2 IL15 IL16 IL18RAP IL1RN IL21R IL23A IL2RB IL2RG IL32 IL33R IL4I1 IL4R IL6R IL6ST IL7R IMMP1L IMPA2 INKA1 INPP4B INSC INSR INTS6 IP6K2 IRAG1 IRAK3 IRAK4 IRF1 IRF2BP2 IRF5 IRF9 ISG20 ISOC1 ISOC2 ISYNA1 ITGA1 ITGA4 ITGA7 ITGAL ITGAM ITGAV ITGAX ITGB1 ITGB1BP1 ITGB7 ITM2C ITPR1 ITPRID2 JAKMIP2 JDP2 JMJD1C JUN JUP KANK1 KAT2B KAT8 KATNAL1 KBTBD4 KBTBD6 KBTBD7 KBTBD8 KCNE1 KCNJ11 KCNMA1 KCTD6 KDM1B KDM4C KHSRP KIAA0930 KIF11 KIF14 KIF20A KIF22 KIF2C KIF3A KIF9 KIFAP3 KIR2DL4 KLC1 KLF11 KLF5 KLHL24 KLHL27 KLHL5 KLHL8 KLRC1 KLRD1 KMO KYNU LAIR1 LAPTM4B LARP1B LARP4 LARS1 LASP1 LAT LAX1 LCK LCLAT1 LCP2 LDLR LDLRAD4 LEF1 LEPROTL1 LFNG LGALS1 LGALS12 LGALS8 LGMN LILRA1 LILRA2 LILRB1 LILRB2 LILRB4 LIMA1 LIMK1 LIMK2 LIPA LMBR1 LMBRD2 LMNB1 LMO2 LNPEP LPIN1 LPXN LRFN4 LRG1 LRIG1 LRP10 LRP12 LRP8 LRPPRC LRRC1 LRRC25 LRRC8D LRRN3 LSP1 LSR LST1 LTA4H LTB4R LUZP1 LXN LYL1 LYRM1 LYSET LZTFL1 MACF1 MACIR MACROH2A1 MAD2L2 MAFF MAFG MAGED2 MAGT1 MAN2C1 MAP2K1 MAP2K6 MAP3K3 MAP3K7CL MAP3K8 MAP7 MAPDA MAPK1 MAPK14 MAPKBP1 MARCKSL1 MARCO MAST4 MAT2B MAZ MB MBD3 MBD4 MBNL1 MCFD2 MCL1 MCM2 MCM3 MCM6 MCM8 MCTP2 MCU MCUB MDM2 MDM4 MDN1 MECOM MEF2A MEF2C MEF2D MEGF9 MEN1 MEST METTL21A METTL9 MEX3B MFSD1 MFSD2A MGAT2 MGAT4A MGAT4B MGST1 MGST2 MICA MICAL1 MICALL2 MICU1 MIMS2 MINDY1 MIPEP MIS18BP1 MITF MIX23 MKI67 MKLN1 MLLT10 MLLT6 MNS1 MNT MOB3C MOCS2 MON2 MOSPD2 MOV10 MPIG6B MR1 MRE11 MRPL4 MRPS16 MRPS28 MRTFA MS4A14 MS4A3 MS4A6A MS4A7 MSH6 MSI2 MSRA MTFP1 MTFR2 MTMR14 MTMR2 MTMR3 MTR MTUS1 MUC1 MX1 MX2 MXD1 MXI1 MYADM MYB MYCBP2 MYCL MYD88 MYL6B MYO1B MYO1C MYO1E MYO5A MYO7A MZB1 N4BP1 N4BP2 NAA15 NAA38 NABP1 NAGA NANP NANS NAP1L1 NAP1L4 NARF NARS2 NASP NAT10 NBAS NCALD NCAM1 NCEH1 NCF2 NCF4 NCKAP1L NCKAP5L NCLN NCOA7 NCR1 NCR2 NCR3 NDC1 NDRG1 NDUFAF2 NDUFS5 NDUFV3 NEDD4 NEDD4L NEDD9 NEK1 NEK6 NEK7 NF1 NFATC2 NFE2 NFIA NFKB1 NFKBIZ NFXL1 NFYA NGLY1 NHP2 NID1 NIN NIPAL3 NISCH NKG7 NLRC3 NLRP1 NLRP12 NLRP3 NMB NME7 NMRK1 NMT2 NOP16 NOTCH1 NPM1 NPR3 NQO1 NR2C1 NR4A1 NR4A2 NREP NRG1 NRROS NSD1 NSD2 NT5DC2 NTAQ1 NTRK2 NUB1 NUCB2 NUDT16 NUDT7 NUFIP1 NUP93 NUS1 NUSAP1 OAS2 OCIAD2 ODF2L OFD1 OGG1 OGT OIP5 OPA1 OPRL1 OPTN ORAI2 ORC1 ORC6 OSBPL1A OSBPL3 OSCAR OSGEP OSTF1 OTUD5 P2RY6 P4HA1 P4HA2 PAFAH1B3 PALLD PAN2 PANK1 PAOX PARL PARP11 PARP15 PARP8 PARP9 PARVB PAXX PBX1 PCBP2 PCCA PCCB PCED1B PCGF5 PCLAF PCSK5 PDCD10 PDCD6 PDE1B PDE4A PDE4B PDE4D PDE6D PDE7A PDE9A PDHA1 PDIK1L PDLIM2 PDLIM5 PDP2 PDSS1 PELI1 PELI3 PEMT PEX2 PFKFB2 PFKM PGD PHC2 PHF14 PHF19 PHF20L1 PHKB PHLPP1 PHYKPL PI16 PICALM PIK3IP1 PIK3R5 PIK3R6 PILRA PIM1 PIM2 PIM3 PITPNB PITRM1 PKIA PKIB PKP4 PLAAT4 PLAC8 PLAG1 PLAGL1 PLAU PLAUR PLCXD2 PLD1 PLEC PLEKHA1 PLEKHA5 PLGRKT PLSCR1 PLTP PM20D2 PML PMP22 PNISR PNKD PNN POGLUT2 POLD2 POLR2E PORCN POT1 POU2F1 PPA2 PPARG PPCDC PPFIBP2 PPIH PPM1K PPM1M PPOX PPP1CB PPP1R16B PPP1R3F PPP1R9A PPP2R2B PPP2R5A PPP2R5C PRAM1 PRC1 PRCP PRDM1 PREPL PRF1 PRICKLE1 PRKAB1 PRKACB PRKAG2 PRKAR1A PRKCD PRKD2 PRKDC PRMT5 PRPF19 PRPF4 PRPSAP2 PRR5L PRRG1 PRRT4 PRSS3 PSAT1 PSD4 PSIP1 PSMB8 PSME1 PSTPIP2 PTAFR PTCD3 PTCH1 PTGDR PTGS1 PTK2 PTPN22 PTPN3 PTPN7 PTPRC PTPRCAP PTPRE PTPRJ PTPRO PXN PYHIN1 QSOX1 RAB11FIP2 RAB13 RAB18 RAB28 RAB33A RAB37 RAB3GAP1 RAB42 RAB5A RAB8B RABGAP1L RAC2 RAD51 RAD54L RALGAPA2 RAP1A RAP1GAP2 RAP2A RAPGEF6 RARA RASGRP3 RASSF2 RASSF4 RBKS RBM12 RBM14 RBM19 RBM25 RCAN3 RCC1 RCOR1 RCOR3 RDH11 RECQL REEP5 RELT RERE REXO2 RFWD3 RGL1 RGL2 RGS1 RGS18 RGS2 RGS3 RGS6 RGS9 RHBDF2 RHOC RHOH RIF1 RIGI RIPOR1 RNASE4 RNF125 RNF135 RNF14 RNF145 RNF32 RNFT2 RNGTT RNH1 ROGDI ROPN1L RORA RPIA RPL22 RPL31 RPL35A RPL37A RPL39L RPS23 RPS25 RPS6KA2 RPS6KA3 RPS6KA5 RPUSD4 RRAD RRAS2 RRM2B RRP12 RTCA RTN3 RTN4 RUNX2 RUNX3 RUVBL2 S100B S100PBP SACM1L SAMD13 SAMD3 SAMD8 SAMSN1 SANBR SAPCD2 SAR1A SASH3 SAT1 SATB1 SBNO2 SC5D SCAI SCAMP1 SCARB2 SCD5 SCMH1 SDCBP SDE2 SDSL SEC14L1 SEH1L SELENOI SELENOK SELPLG SEMA4A SEPHS1 SERBP1 SERINC2 SERPINA1 SERPINB6 SERPINI1 SESN1 SESN2 SETDB2 SETMAR SF3A3 SGCE SGK1 SGO2 SH2B3 SH2D2A SH2D3C SH3BP1 SH3BP2 SH3GLB1 SH3TC1 SH3YL1 SIGLEC10 SIGLEC12 SIGLEC6 SIGLEC9 SINHCAF SIRPB1 SIRPB2 SKP2 SLA SLAIN1 SLAMF6 SLAMF7 SLAMF8 SLC11A2 SLC12A2 SLC15A3 SLC17A5 SLC18B1 SLC19A2 SLC1A3 SLC1A5 SLC20A1 SLC20A2 SLC25A10 SLC25A19 SLC25A30 SLC25A32 SLC26A11 SLC28A3 SLC29A1 SLC2A6 SLC31A1 SLC36A1 SLC36A4 SLC37A4 SLC38A1 SLC38A6 SLC39A14 SLC39A8 SLC41A1 SLC43A3 SLC44A1 SLC44A3 SLC75A1 SLC7A11 SLC7A6 SLC7A7 SLC7A8 SLC8A1 SLCO2B1 SLCO3A1 SLCO4C1 SLFN13 SLFN5 SMAD3 SMAD5 SMAD6 SMAD7 SMAP1 SMAP2 SMARCC1 SMARCD3 SMC2 SMOX SMPD1 SMPD3 SMYD5 SNAPC3 SNRNP48 SNRPA SNRPF SNTB2 SNX10 SNX18 SNX2 SNX27 SNX30 SOCS1 SOCS2 SOCS3 SOWAHC SOX12 SOX4 SP1 SP110 SP140 SP4 SPAG16 SPART SPATS2L SPECC1 SPG21 SPINK2 SPNS1 SPP1 SPRED1 SPRY1 SPRYD4 SQSTM1 SRM SRP19 SRPK2 SRPX SRSF1 SRSF10 SRSF6 SS18 SSH1 SSRP1 ST3GAL5 ST3GAL6 ST6GAL1 ST8SIA4 STAM STARD13 STARD9 STAT1 STAT2 STAT4 STAU2 STEAP4 STIM2 STK17B STK40 STN1 STRBP STX10 STX12 STX16 SUCNR1 SULT1B1 SUMF1 SUMF2 SUPT3H SUSD1 SUV39H2 SVIL SYK SYNCRIP SYNJ2 SYPL1 SYTL2 SYTL3 TADA1 TAGAP TANK TAP2 TARS3 TBC1D1 TBC1D12 TBC1D2 TBC1D20 TBC1D31 TBC1D4 TBX21 TBXAS1 TC2N TCEA1 TCF19 TCF3 TCF4 TCF7 TCN2 TEC TENT4B TENT5A TESK2 TESPA1 TET2 TFAM TFDP2 TGFBR1 TGIF1 TGM2 THEMIS2 THOP1 TIAM1 TICRR TIMM21 TK1 TLE1 TLR4 TMA16 TMC6 TMC8 TMEM106B TMEM123 TMEM135 TMEM140 TMEM144 TMEM169 TMEM170B TMEM177 TMEM192 TMEM200A TMEM267 TMEM39A TMEM41B TMEM44 TMEM64 TMEM65 TMEM71 TMEM91 TMEM97 TMIGD2 TMT1A TMTC2 TMTC4 TMX4 TNFRSF10B TNFRSF11A TNFRSF18 TNFSF10 TNFSF13B TNKS2 TNRC18 TOM1 TOP1MT TOP2A TOPBP1 TP53BP1 TPCN1 TPD52L2 TPST2 TRABD2A TRAF1 TRAF3 TRAF3IP3 TRAF5 TRAK2 TRIM13 TRIM14 TRIM28 TRIM32 TRIM35 TRIM59 TRIM7 TRIOBP TRIQK TRMT13 TRPM2 TRPS1 TSC22D1 TSC22D3 TSNAX TSPAN17 TSPAN31 TSPOAP1 TSTD1 TTC17 TTC27 TTC39B TTC39C TTC7A TTL TTYH2 TUBA1A TUBA4A TUBGCP3 TWF1 TXNIP TXNRD1 TXNRD2 UBALD2 UBE2C UBE2D1 UBE2F UBE2G1 UBE2Q2 UBE2W UBXN11 UEVLD UGP2 ULBP2 UPF3B UPP1 USP12 USP20 USP31 USP32 USP36 USP38 USP6NL UTP20 VAMP4 VAMP5 VANGL1 VARS2 VAV3 VCAN VCF1 VCL VDR VEZT VIPR1 VKORC1L1 VOPP1 VPS35 VPS37A VPS37C VRK1 VSIG4 VTI1A WARS2 WASF1 WASF2 WASHC3 WDFY3 WDHD1 WDPCP WDR44 WDR74 WEE1 WIPF1 WSB1 WSB2 WWP1 XBP1 XPC XRN1 XRRA1 YES1 YPEL2 YY1 ZBED3 ZBP1 ZBTB16 ZBTB20 ZBTB4 ZBTB44 ZC4H2 ZDHHC9 ZEB1 ZEB2 ZFP1 ZFP36 ZFYVE28 ZMAT1 ZMAT3 ZMPSTE24 ZNF106 ZNF124 ZNF169 ZNF211 ZNF219 ZNF222 ZNF226 ZNF25 ZNF267 ZNF318 ZNF331 ZNF33A ZNF429 ZNF438 ZNF584 ZNF655 ZNF683 ZNF706 ZNF791 ZNF804A ZNF827 ZNF84 ZSCAN30 ZSWIM1 ZSWIM6 ZXDC ZYX

Column: mmc12.xlsx-FOSL2_binding_gene-Table_S2_List_of_genes_with_promoters_bound_by_TFs_TBX21_FOSL2_or_EGR2_at_different_stages_of_NK_cell_development
Caption: Supplementary Table S4
Genes (616): ABHD2 ABL1 ABL2 ABLIM1 ABTB1 ACOT7 ACP5 ACSL3 ACSL5 ACSL6 ACTA2 ACVRL1 ADAMDEC1 ADISSP AGPAT4 AGTPBP1 AHI1 AIG1 AK2 AKAP1 AKAP10 AKT1S1 AKTIP ALCAM ALDOA ALDOC ALOX5AP AMIGO2 ANGPT1 ANK1 ANKRD44 ANKRD46 ANKRD6 ANLN AOPEP AP1S2 APBB1 APOBEC3B ARAP3 ARHGAP19 ARHGAP22 ARHGAP24 ARHGAP27 ARHGAP30 ARHGAP9 ARID5B ARK2N ARL6IP5 ARRDC3 ARRDC4 ASAP1 ASNS ATOSA ATP8B2 AUNIP B3GALNT1 B3GALNT2 B4GALNT1 BCL6 BCR BIN1 BLNK BLVRA BLVRB BST2 BTBD1 C12orf57 C19orf12 C1orf162 C2 C3AR1 CALCOCO2 CALML4 CALR CAMKK2 CAPN3 CASP7 CASP8 CAST CBL CCDC159 CCDC32 CCDC50 CCDC88A CCL5 CCND3 CCR1 CCT5 CD101 CD244 CD276 CD36 CD37 CD59 CD82 CD86 CDH17 CDKN1A CEBPB CELF2 CENPM CFP CGRRF1 CHCHD4 CHD1L CHEK2 CHI3L2 CHST11 CKS1B CLCF1 CLCN5 CLCN6 CLEC12A CLEC2D CLEC7A CLN6 CLNK CLSPN CLSTN1 CMC1 CMKLR1 COQ8A CORO2A COTL1 COX11 CPD CPEB2 CPM CPNE8 CPXM1 CRYZ CSE1L CSNK1A1 CTBP2 CTSB CTTNBP2NL CYREN CYTH4 CYTIP D2HGDH DAGLB DAPP1 DBF4B DCLRE1B DDX31 DDX3X DENND1B DENND3 DEPDC5 DET1 DHTKD1 DIAPH3 DLG4 DLGAP4 DNAJC1 DNAJC2 DOCK7 DOCK8 DOK2 DOK3 DPYD DST DTNA DUS3L DYSF E2F5 EBI3 EGR2 EIF4E EIF5 ELAPOR1 ELOVL6 EMILIN2 EMP1 ENC1 ENGASE ENSA ENTPD7 EPDR1 ERAP1 ERCC1 ERI1 ERLIN1 ERP44 ETS1 ETS2 ETV5 EVI2B F3 FAM111B FAM124B FAM199X FBXO11 FBXO3 FCGRT FCRL6 FCRLB FHL1 FILIP1L FLVCR2 FOSL2 GABARAPL1 GADD45A GADD45B GALK2 GALNT10 GATA3 GCA GCNT1 GHRL GLO1 GLUL GNA12 GNGT2 GNLY GNPDA2 GNPTAB GPATCH11 GPATCH2 GPBAR1 GPD1L GPR183 GPR82 GPX1 GPX4 GRAMD2B GRSF1 GSE1 GSPT1 GSTA4 GZMB GZMH HCK HDAC9 HELLS HK2 HLA-DPB1 HMGA1 HMOX1 HPGD HS3ST3B1 HSCB HSPBAP1 HTATIP2 HTATSF1 HYAL3 HYI IFI6 IFIT3 IFT38 IKBIP IL10RA IL15RA IL16 IL1RN IL21R IL23A IL2RG IL32 IL33R IMPA1 IP6K2 IRAG1 ITGA7 ITGAV ITGAX ITPKC JAKMIP2 JDP2 JMJD1C JUNB KANK3 KAT8 KATNAL1 KBTBD2 KBTBD8 KCNE1 KDM4C KIF9 KIR2DL4 KLC1 KLHL6 KLHL8 KLRD1 LARS1 LAT LAX1 LCP2 LEPROT LEPROTL1 LFNG LGALS12 LIMA1 LIPA LPIN1 LPXN LRRC1 LRRN3 LSP1 LTA4H LYRM7 LZTFL1 MACC1 MAD2L2 MAFF MAFG MALT1 MAP3K5 MAP3K7CL MAP4 MAP4K5 MAP7 MBNL1 MBP MCCC1 MCFD2 MCL1 MCM6 MCM7 MDM2 MEF2D MFSD1 MFSD12 MICAL1 MICU1 MINDY1 MKLN1 MLLT11 MPIG6B MR1 MRPL2 MRTFA MS4A7 MSMO1 MSR1 MSRB1 MT2A MTMR2 MX2 MXD1 MYADM MYB MZB1 NAA15 NCALD NCEH1 NCR3 NDRG1 NEK6 NEK7 NF1 NFATC2 NFE2 NFE2L3 NFIA NFIC NFKBIZ NGLY1 NIT1 NLRC3 NLRC4 NLRP1 NLRP3 NPM1 NPTN NQO1 NR4A1 NSMAF NUCB2 OAS3 ODC1 OGT ORMDL3 OSBPL1A OSBPL2 OXNAD1 PALLD PARP14 PARP15 PARVG PAXX PCGF5 PDE4A PDLIM2 PEX1 PFKFB2 PHTF1 PHYKPL PIK3IP1 PIM1 PIM3 PIP4K2C PITPNB PKIA PKIB PLAAT4 PLAU PLAUR PLEC PLEKHA5 PLGRKT PMP22 POC1B PPFIBP2 PPM1M PPP1R9A PPP2R5A PPP6R3 PPRC1 PRDM1 PRF1 PRICKLE1 PRKAA1 PRKAG2 PRKDC PRNP PRRT4 PRSS3 PRXL2A PSAP PSME1 PSTPIP1 PTGER2 PTPN3 PTPRO QSOX1 QTGAL RAB13 RAB2B RAB5A RAB8B RAP1B RAP2B RASGRP3 RASSF5 RBM25 RCC1 RCCD1 RCOR1 RELT RERE REXO2 RFT1 RGL1 RGS1 RGS2 RGS3 RHOH RHOQ RIF1 RIN1 RIPOR1 RNF14 RORA RPIA RRAGD RRAS2 RRM2B RTN3 RTN4 RUNX2 RUNX3 S1PR4 SACM1L SAMD3 SAMD8 SAMSN1 SAT1 SCD5 SCYL3 SDSL SEC14L1 SELENOI SEMA4A SENP7 SERPINA1 SETBP1 SGK1 SIGLEC10 SIGLEC12 SIGLEC9 SLAMF6 SLAMF8 SLC11A2 SLC16A6 SLC19A2 SLC1A3 SLC1A5 SLC20A1 SLC20A2 SLC25A10 SLC25A19 SLC25A23 SLC28A3 SLC2A12 SLC2A6 SLC36A4 SLC38A1 SLC43A2 SLC49A4 SLC75A1 SLC7A8 SLC8A1 SLFN12 SLFN12L SLMAP SMAD2 SMAD3 SMAD4 SMAP2 SMOX SMYD5 SNTB2 SNX1 SNX10 SNX18 SNX30 SOX12 SP100 SP110 SPAG1 SPAG5 SPART SPATA13 SPECC1 SQSTM1 SRPX SSH1 ST3GAL6 STARD10 STK40 STN1 SUMF2 SUN2 SVIL SYNCRIP SYTL2 TAPBP TBC1D1 TBC1D20 TC2N TCEA1 TCF4 TENT4B TET2 TGIF1 THEMIS2 THOC6 TLR4 TMEM131 TMEM135 TMEM200A TMEM273 TMEM41B TMEM64 TMEM91 TMX4 TNFAIP3 TNFRSF18 TNFSF10 TNKS2 TOP1MT TOP2A TOPBP1 TRAF1 TRAF3 TRAK2 TRIB1 TRIM38 TRIQK TRMT1 TSC22D1 TSPAN17 TSPOAP1 TSTD1 TTC39B TTC39C TTYH2 TUBA1A TUBB3 UBALD2 UBE2C UBE2K UBE2L6 UBE2Z UBL3 UGP2 UPP1 USP12 USP6NL VANGL1 VAV3 VDR VOPP1 VPS35L VPS4B VTI1A WASF2 WDFY3 WIPF1 YWHAZ ZBTB16 ZBTB20 ZBTB25 ZBTB47 ZC4H2 ZEB1 ZNF211 ZNF331 ZNF385A ZNF438 ZNF655 ZNF706 ZNF827 ZSWIM7 ZYX

Column: mmc12.xlsx-EGR2_binding_gene-Table_S2_List_of_genes_with_promoters_bound_by_TFs_TBX21_FOSL2_or_EGR2_at_different_stages_of_NK_cell_development
Caption: Supplementary Table S4
Genes (671): AAMDC ABL1 ABL2 ABTB1 ACAA2 ACACA ACCS ACSL1 ACSL3 ACSL5 ACSS1 ACTN1 ADAR ADD3 ADISSP AGAP2 AGO2 AIG1 AK2 ALAD ALDH16A1 ALOX5 ANK1 ANKLE1 ANKRD16 ANKRD27 ANKRD35 ANKRD50 ANXA5 APBB1 APEX1 API5 APLP2 APOBEC3B ARHGAP12 ARHGAP22 ARHGAP26 ARHGAP27 ARHGEF3 ARHGEF40 ARID3B ARID4B ARL17A ARL4A ARL6IP5 ARRDC4 ASAP1 ASPH ATAD1 ATP5MK ATP6V0A1 ATP6V1C1 ATP7B ATPAF1 AUNIP AVPI1 B3GALNT1 B4GALT2 BACE1 BCCIP BCL2L11 BHLHE40 BLVRB BOD1 BPNT2 BRI3 BTBD3 BTG2 BTRC BZW1 BZW2 C1D C1QA C2 C21orf91 C2CD2 C2CD5 C3orf18 C9orf72 CALCOCO2 CALML4 CALU CAMKK1 CAMKK2 CASK CASP3 CASP7 CBFB CBL CBLB CCDC107 CCDC159 CCDC88A CCND3 CCNYL1 CCR1 CD276 CD300A CD37 CDC42SE2 CDC7 CDH17 CDIP1 CDK17 CDK6 CDKN1C CDKN2A CDKN2C CDKN2D CEACAM3 CELF2 CENPF CEP152 CERS6 CHD1L CHEK1 CHID1 CHMP5 CHST12 CLCF1 CLEC10A CLIP4 CLUH CMKLR1 CNDP2 CNOT9 COLGALT1 CORO1B COTL1 CPNE8 CPPED1 CPXM1 CREBRF CREM CROT CTDSP2 CTNNAL1 CTSC CUX1 CYBRD1 CYLD CYTIP DAPP1 DCLRE1B DCUN1D3 DDX3X DEAF1 DEF8 DENND1B DENND4C DHX58 DIP2A DLGAP4 DNAAF9 DNMT3B DOK3 DR1 DSE DST DUSP2 DYRK2 E2F8 EAF2 EARS2 EBI3 EBP ECI2 EEA1 EEF1AKMT3 EEPD1 EGR2 EGR3 EIF3B EIF5 ELAPOR1 ELOVL3 ENDOD1 ENGASE ENTPD7 EP400 EPN1 ERLIN1 ESYT1 ETV7 EVL EXTL2 FAM107B FAM110A FAM111A FAM89B FANCA FANCB FANCI FBXO11 FBXO31 FBXO9 FCGRT FCRLB FGFR1 FHL1 FIRRM FLOT1 FNDC3A FOXM1 FOXN3 FOXO3 FRAS1 FRAT1 FXYD1 FXYD7 FYN FZD1 GADD45A GADD45B GALE GAS2L1 GATA3 GBP2 GCAT GCLM GCNT1 GFOD1 GINS2 GLA GLCE GM2A GNLY GNS GOLIM4 GOLT1B GPR155 GPR35 GPR68 GPX4 GSDME GSE1 GUCY1B1 GUK1 GXYLT1 GYG1 H2AC25 HADHA HCST HDAC9 HEMK1 HIVEP1 HMGA1 HMGN2 HOPX HS3ST3B1 HSD17B4 HSDL2 HTATIP2 HTATSF1 HYAL3 HYCC1 ID2 IDS IER3 IFFO2 IFITM10 IFT25 IFTAP IL10 IL10RA IL10RB IL1RN IL23A IL4I1 IL4R IL6ST ING2 ING5 IRF1 IRF2BP2 IRF5 IRS2 ISYNA1 ITGAV ITGB1 JDP2 JUNB JUND KBTBD2 KCNE1 KCNJ11 KCTD5 KHSRP KIAA0930 KIF22 KIF24 KLF11 KLF12 KLF6 KLHL6 LAP3 LCK LEF1 LEPROT LFNG LILRA2 LMBR1 LMNB1 LPAR1 LPIN1 LRFN4 LRIG1 LRP10 LRP11 LRP12 LRRC8D LSP1 LUZP1 LZTFL1 MACF1 MAD2L2 MAF MAFF MAFG MAGED1 MAN2A2 MAP7 MAT2B MAZ MBOAT1 MBP MCCC1 MEF2A METTL21A MEX3B MEX3C MGAT4A MGAT4B MGLL MGST1 MICAL1 MICALL2 MIX23 MKI67 MLLT10 MNT MOB3C MOSPD2 MOV10 MRPL2 MSMO1 MSRB1 MTR MUC1 MXI1 MYADM MYB MYD88 MYH9 MYO1B MYO1C MZB1 NADK NAGA NANS NBR1 NCOR2 NCR3 NEDD4L NEDD9 NFATC1 NFATC2 NFKB1 NFKB2 NFYA NISCH NIT1 NLRP1 NOTCH1 NR4A1 NR4A3 NRN1 NSD2 NT5DC2 NUB1 NUCB2 NXPE3 ODC1 OPRL1 OPTN ORAI2 ORC1 ORC6 OSBPL1A OSBPL2 OTUD5 PAFAH1B3 PAICS PAOX PAQR6 PARL PARVB PARVG PAXX PCDH9 PCGF5 PDCD10 PDE1B PDE4A PDHA1 PDLIM2 PEMT PGD PHF11 PHF19 PI16 PIF1 PIM1 PIM3 PIMREG PITRM1 PKIA PKP4 PLAC8 PLAG1 PLAGL1 PLCXD2 PLEC POLD1 PPARA PPARG PPIA PPP1R3F PPP1R9A PPP2R5A PPP2R5C PPP6R3 PRDM1 PRDM8 PRICKLE1 PRKAG2 PRKCD PRRG1 PSIP1 PTCH1 PTGER2 PTGS1 PTK2 PTPN3 PTPN7 PTPRE PUS1 PXN RAB2B RAB37 RAB40C RAC2 RAD54L RAMP1 RAP2A RAP2B RAPGEF6 RARA RASA1 RASGRP2 RASSF5 RBFA RCAN3 RCCD1 RCOR1 REEP5 RELT RERE REV1 RGL1 RGS3 RHOB RHOF RICTOR RIN1 RINL RNASE4 RNF145 RNF170 RNF24 RNH1 RORA RPAP1 RPL31 RPS25 RPS6KA2 RPS6KA3 RPS6KA5 RPUSD4 RRAD RRAGD RRAS2 RREB1 RTN4 RUFY2 SAMD1 SAMD8 SANBR SATB1 SBNO2 SC5D SCARB2 SDCBP SEC14L1 SECISBP2 SEH1L SEPHS1 SERINC2 SERPINI1 SERTAD1 SF1 SGK1 SH2B3 SH2D3C SH3BP2 SH3YL1 SIGIRR SLAIN1 SLC11A2 SLC12A2 SLC16A6 SLC17A5 SLC1A4 SLC25A1 SLC27A1 SLC27A3 SLC29A1 SLC30A6 SLC35E1 SLC36A1 SLC36A4 SLC37A2 SLC37A4 SLC39A6 SLC39A8 SLC43A2 SMAD3 SMAD4 SMAD7 SMARCC1 SMPD1 SMYD5 SNRNP48 SNX27 SNX30 SOCS2 SOWAHC SP1 SPECC1 SPRY1 SQSTM1 SRM SRPK2 SSBP3 SSH1 SSX2IP ST3GAL1 ST3GAL5 ST8SIA4 STAT1 STAT3 SUN2 SVIL SWAP70 SWSAP1 SYK SYNCRIP SYTL2 TAPBP TATDN3 TBC1D1 TBC1D2 TBC1D4 TBC1D8 TBXAS1 TC2N TCF3 TCF7 TCF7L2 TDG TDRKH TENT5A TENT5C TESPA1 TET2 TGIF1 THNSL1 THOC6 THOP1 TMC6 TMC8 TMEM123 TMEM131 TMEM135 TMEM161B TMEM170B TMEM192 TMEM38A TMEM91 TMEM97 TMEM9B TNFRSF10B TNFRSF18 TNRC18 TOPBP1 TPM4 TPST2 TRADD TRAF1 TRAF3 TRERF1 TRIB2 TRIM24 TRIM28 TRIOBP TSC22D3 TSPAN14 TSPAN17 TSPAN4 TSTD1 TTC33 TTC39C TTC7A TTK TTL TTYH3 TUBA1A TUBB3 TUBGCP3 UBE2Q2 UBE2W UBXN11 UQCC5 USP13 USP32 USP35 USP36 VAMP4 VDR VKORC1L1 VOPP1 VPS26A VPS35 VSIR WARS1 WASHC3 WDHD1 WDR1 WDR44 WIPI1 WSB2 YES1 YME1L1 YPEL2 YY1 ZBTB25 ZCCHC2 ZCCHC24 ZDHHC9 ZFP36L1 ZFYVE28 ZMAT3 ZNF318 ZNF331 ZNF385A ZNF438 ZNF652 ZNF827 ZSWIM6 ZXDC ZYX
